Gene lists read by software from the paper's tables and supplementary files (Rummagene). Names were converted to human gene symbols, whatever the organism studied; row order is not kept.

Genes (7): RUNX2, KDR, VEGFA, TFRC, TNFSF11, SPP1, BGLAP
Column: ijms-21-01452.nxml--Gene_Name

Paper: PMC7073059
